Paper: PMC4310140
Gene lists read by software from the paper's tables and supplementary files (Rummagene). Names were converted to human gene symbols, whatever the organism studied; row order is not kept.

Column: gcc0054-0091.nxml--Gene_locus
Genes (5): CDKN2C, CKS1B, RB1, TP53, WWOX
